Gene lists read by software from the paper's tables and supplementary files (Rummagene). Names were converted to human gene symbols, whatever the organism studied; row order is not kept.

Genes (6): PRSS36, CD226, CPN2, CTSH, PRSS8, CDC42BPB
Column: 12967_2024_4994_MOESM2_ESM.xlsx-Table_S10-Unnamed_0

Paper: PMC10960998 (part 3 of 3)
